Paper: PMC4821676
Source: Rummagene, which extracts columns of genes from supplementary tables. Genes are given as human symbols even where the study used another organism, and not in the table's order.

Column: v1.xml-Table_2-GENE_NAME
Genes (20): CCN2, RARA, PHB2, MAFF, NR3C1, APBB1, GPER1, NCOR2, LTBP1, IGFBP5, AHR, IRS1, CCN5, BDNF, FOS, BCAR1, NRIP1, IGFBP4, BCL2L1, NCOA1

Column: v1.xml-Table_3-Symbol
Genes (88): MUC1, PGR, NRIP1, HMBS, CCND1, LGALS1, ERBB2, PHB2, THRSP, FOS, CCN5, SNAI1, EFNA5, PDZK1, NR0B2, PTCH1, APBB1, TGFB3, H6PD, FST, BRCA1, NCOA1, NCOR1, HSP90AA1, IGFBP5, TGFA, BDNF, LTBP1, IRS1, BMP4, L1CAM, GPER1, MTA1, S100A6, ESR1, ERBB3, AHR, FOSL2, NHERF1, BMP7, LPL, BCAR1, CKB, ADORA1, NR0B1, XBP1, FOXA1, CTSD, CYP19A1, ESR2, C3, AKAP1, IGFBP4, NCOR2, EBAG9, SPP1, IL10, IGF1, VEGFA, NFKBIA, CYP1A1, SLC2A1, CITED2, WNT5A, NCOA3, RPL4, NR3C1, SOCS3, CCN2, BCL2L1, NCOA2, NRP1, SMAD3, UBC, SAFB, MMP9, ACTB, MED1, VDR, PTGS2, ATF3, MAFF, CST3, WNT4, NR5A2, RARA, MYC, THBS1
